Paper: PMC13782506
Gene lists read by software from the paper's tables and supplementary files (Rummagene). Names were converted to human gene symbols, whatever the organism studied; row order is not kept.

Column: 42003_2026_11085_MOESM5_ESM.xlsx-HALLMARK_APOPTOSIS-HALLMARK_APOPTOSIS
Genes (161): ADD1 AIFM3 ANKH ANXA1 APP ATF3 AVPR1A BAX BCAP31 BCL10 BCL2L1 BCL2L10 BCL2L11 BCL2L2 BGN BID BIK BIRC3 BMF BMP2 BNIP3L BRCA1 BTG2 BTG3 CASP1 CASP2 CASP3 CASP4 CASP6 CASP7 CASP8 CASP9 CAV1 CCNA1 CCND1 CCND2 CD14 CD2 CD38 CD44 CD69 CDC25B CDK2 CDKN1A CDKN1B CFLAR CLU CREBBP CTH CTNNB1 CYLD DAP DAP3 DCN DDIT3 DFFA DIABLO DNAJA1 DNAJC3 DNM1L DPYD EBP EGR3 EMP1 ENO2 ERBB2 ERBB3 EREG ETF1 F2 F2R FAS FASLG FDXR FEZ1 GADD45A GADD45B GCH1 GNA15 GPX1 GPX3 GPX4 GSN GSR GSTM1 GUCY2D H1-0 HGF HMGB2 HMOX1 HSPB1 IER3 IFITM3 IFNB1 IFNGR1 IGF2R IGFBP6 IL18 IL1A IL1B IL6 IRF1 ISG20 JUN KRT18 LEF1 LGALS3 LMNA LUM MADD MCL1 MGMT MMP2 NEDD9 NEFH PAK1 PDCD4 PDGFRB PEA15 PLAT PLCB2 PLPPR4 PMAIP1 PPP2R5B PPP3R1 PPT1 PRF1 PSEN1 PSEN2 PTK2 RARA RELA RETSAT RHOB RHOT2 RNASEL ROCK1 SAT1 SATB1 SC5D SLC20A1 SMAD7 SOD1 SOD2 SPTAN1 SQSTM1 TAP1 TGFB2 TGFBR3 TIMP1 TIMP2 TIMP3 TNF TNFRSF12A TNFSF10 TOP2A TSPO TXNIP VDAC2 WEE1 XIAP

Column: 42003_2026_11085_MOESM5_ESM.xlsx-HALLMARK_EPITHELIAL_MESENCHYMAL-HALLMARK_EPITHELIAL_MESENCHYMAL_TRANSITION
Genes (200): ABI3BP ACTA2 ADAM12 ANPEP APLP1 AREG BASP1 BDNF BGN BMP1 CADM1 CALD1 CALU CAP2 CAPG CCN1 CCN2 CD44 CD59 CDH11 CDH2 CDH6 COL11A1 COL12A1 COL16A1 COL1A1 COL1A2 COL3A1 COL4A1 COL4A2 COL5A1 COL5A2 COL5A3 COL6A2 COL6A3 COL7A1 COL8A2 COLGALT1 COMP COPA CRLF1 CTHRC1 CXCL1 CXCL12 CXCL6 CXCL8 DAB2 DCN DKK1 DPYSL3 DST ECM1 ECM2 EDIL3 EFEMP2 ELN EMP3 ENO2 FAP FAS FBLN1 FBLN2 FBLN5 FBN1 FBN2 FERMT2 FGF2 FLNA FMOD FN1 FOXC2 FSTL1 FSTL3 FUCA1 FZD8 GADD45A GADD45B GAS1 GEM GJA1 GLIPR1 GPC1 GPX7 GREM1 HTRA1 ID2 IGFBP2 IGFBP3 IGFBP4 IL15 IL32 IL6 INHBA ITGA2 ITGA5 ITGAV ITGB1 ITGB3 ITGB5 JUN LAMA1 LAMA2 LAMA3 LAMC1 LAMC2 LGALS1 LOX LOXL1 LOXL2 LRP1 LRRC15 LUM MAGEE1 MATN2 MATN3 MCM7 MEST MFAP5 MGP MMP1 MMP14 MMP2 MMP3 MSX1 MXRA5 MYL9 MYLK NID2 NNMT NOTCH2 NT5E NTM OXTR P3H1 PCOLCE PCOLCE2 PDGFRB PDLIM4 PFN2 PLAUR PLOD1 PLOD2 PLOD3 PMEPA1 PMP22 POSTN PPIB PRRX1 PRSS2 PTHLH PTX3 PVR QSOX1 RGS4 RHOB SAT1 SCG2 SDC1 SDC4 SERPINE1 SERPINE2 SERPINH1 SFRP1 SFRP4 SGCB SGCD SGCG SLC6A8 SLIT2 SLIT3 SNAI2 SNTB1 SPARC SPOCK1 SPP1 TAGLN TFPI2 TGFB1 TGFBI TGFBR3 TGM2 THBS1 THBS2 THY1 TIMP1 TIMP3 TNC TNFAIP3 TNFRSF11B TNFRSF12A TPM1 TPM2 TPM4 VCAM1 VCAN VEGFA VEGFC VIM WIPF1 WNT5A

Column: 42003_2026_11085_MOESM5_ESM.xlsx-HALLMARK_PROTEIN_SECRETION-HALLMARK_PROTEIN_SECRETION
Genes (96): ABCA1 ADAM10 ANP32E AP1G1 AP2B1 AP2M1 AP2S1 AP3B1 AP3S1 ARCN1 ARF1 ARFGAP3 ARFGEF1 ARFGEF2 ARFIP1 ATP1A1 ATP6V1B1 ATP6V1H ATP7A BET1 BNIP3 CAV2 CD63 CLCN3 CLN5 CLTA CLTC COG2 COPB1 COPB2 COPE CTSC DNM1L DOP1A DST EGFR ERGIC3 GALC GBF1 GLA GNAS GOLGA4 GOSR2 ICA1 IGF2R KIF1B KRT18 LAMP2 LMAN1 M6PR MAPK1 MON2 NAPA NAPG OCRL PAM PPT1 RAB14 RAB22A RAB2A RAB5A RAB9A RER1 RPS6KA3 SCAMP1 SCAMP3 SCRN1 SEC22B SEC24D SEC31A SGMS1 SH3GL2 SNAP23 SNX2 SOD1 SSPN STAM STX12 STX16 STX7 TMED10 TMED2 TMX1 TOM1L1 TPD52 TSG101 TSPAN8 USO1 VAMP3 VAMP4 VAMP7 VPS45 VPS4B YIPF6 YKT6 ZW10

Column: 42003_2026_11085_MOESM7_ESM.xlsx-Sheet1-Driving_gene
Genes (100): ADAP2 ADGRB3 ADGRF5 ANGPT2 ANKH ARHGAP44 ASPN ATF3 ATP8A1 BAG3 BCL11B BEX2 C7 CACNB2 CADM1 CCDC102B CD53 CD96 CDH11 CDH6 CFH CHN1 COL14A1 COL18A1 COL1A2 COL3A1 COL4A2 COL6A3 COLEC12 CTHRC1 CYSLTR2 DIO2 DNAJB1 EDIL3 EDNRA EGFLAM EMCN EPAS1 FAM13C FAM162B FAP FGF1 FKBP5 FN1 FOS FOSB FRMD3 GRM8 GUCY1A2 HEYL HSPA8 HTR1F IER2 INPP4B KITLG KLF6 LAMB1 LHFPL6 LUM MAP2 MCAM MEF2C MYOM1 NEURL1B NFKBIA NNMT NRP1 NTM PCDH7 PDE1C PDGFD PLCL1 PLXDC1 PLXDC2 POSTN PPM1L PRXL2A PTGER3 RCSD1 RGS5 RNF152 SEMA5A SH3RF1 SKAP1 SLC12A2 SLCO1C1 SLCO3A1 SMOC2 SPOCK1 SULF1 SVIL SYNE2 TGFB3 THBS2 TOX TRPC6 TSHZ2 TSTD1 USP9Y VCAN
